Paper: PMC4445847
Source: Rummagene, which extracts columns of genes from supplementary tables. Genes are given as human symbols even where the study used another organism, and not in the table's order.

Column: jds-16-100.nxml--Unnamed_0
Caption: 2 (p= 0.04), 3 and 4 (p= 0.006), and 5 and 6 (p= 0.002) (**Table 2**)  Pairwise comparisons of the six groups at the enamel marginG1G2G3G4G5G6
Genes (5): C6orf47, PRB3, GPANK1, CLIC1, BAG6
